Paper: PMC12278714
Source: Rummagene, which extracts columns of genes from supplementary tables. Genes are given as human symbols even where the study used another organism, and not in the table's order.

Column: Supplementary_Data4.pdf-0-Unnamed_1
Genes (5): DPYD, ACTB, ERCC1, UMPS, EGFR
